Source: Rummagene, which extracts columns of genes from supplementary tables. Genes are given as human symbols even where the study used another organism, and not in the table's order.

Genes (7): CHRM2, FAM133B, FAM204A, MFAP3L, MRPS18B, PTN, TAPBP
Column: 42003_2019_Article_719.nxml--Gene_symbol
Caption: After identifying a variant in the promoter of FAM20**4**  GWAS significant and suggestive variants are cis-eQTLsFAM204A0.071TAPBPCHRM2MFAP3L1.5E-04MRPS18BPTNFAM133B0.91LOC106144723

Paper: PMC6925185
